Gene lists read by software from the paper's tables and supplementary files (Rummagene). Names were converted to human gene symbols, whatever the organism studied; row order is not kept.

Genes (16): NF1 PCDH19 POLG TCF4 SLC9A6 FOXG1 CSTB STXBP1 ATN1 SCN1A MECP2 ARX HTT SLC2A1 FMR1 CDKL5
Column: 12881_2016_294_MOESM1_ESM.docx-1-Disorder_gene_test

Paper: PMC4845474
